Paper: PMC3927230
Gene lists read by software from the paper's tables and supplementary files (Rummagene). Names were converted to human gene symbols, whatever the organism studied; row order is not kept.

Column: v1.xml-Table_1-Gene
Genes (8): MTNR1B KCNJ11 GCK TCF7L2 CDKAL1 IGF2BP2 KCNQ1 IRS1

Column: v1.xml-Table_2-Gene
Genes (5): RETN ADIPOR2 CXCL8 IL6 LEPR

Column: v1.xml-Table_3-Gene
Genes (7): GCKR MTNR1B HKDC1 PCSK1 BACE2 G6PC2 PPP1R3B
